Paper: PMC3664108
Gene lists read by software from the paper's tables and supplementary files (Rummagene). Names were converted to human gene symbols, whatever the organism studied; row order is not kept.

Column: v1.xml-Table_1-Lens
Genes (20): CRYBA4 CRYAA CCDC169 CRYBA2 CRYBB2 LGSN IDO1 CRYBA1 MED12L BFSP1 AMDHD1 SOHLH2 HSPA6 MIP LCTL CPB1 BFSP2 CRYBB1 CRYBB3 OR4A16

Column: v1.xml-Table_1-Iris
Genes (17): RASSF9 CHST9 AREG GSTA3 HPDL GPR180 GALNTL5 METTL6 RP9 LRR1 TMEM161B MROH9 CITED1 CIBAR1 DLST SLC45A2 MNAT1

Column: v1.xml-Table_1-CB
Genes (20): SLC13A4 CD244 AOC2 PDE11A TEKT2 BCL2A1 TAS2R5 LRRC47 FAM50B NDUFAF3 FOXC1 AFG2B SGMS2 OPTC CHPF2 CHRDL2 RFX8 SLC35G1 PTPRN RHAG

Column: v1.xml-Table_1-TM
Genes (20): SEC23A CASQ2 VCL CTPS1 ZNF266 DENND2B MYOM1 MYL9 CNN1 PKD2L2 CBLN2 INPP4A SIVA1 ATP2A1 REPS2 DGKI IRAG1 TAGLN MYOCD ACTG2

Column: v1.xml-Table_1-Cornea
Genes (20): DSG3 MACC1 SERPINB5 DSC3 ALDH3A1 ADH7 ESRP1 KRT5 SCEL TUFT1 KRT12 TMPRSS11D KERA KRT3 POF1B MAL2 SPINK5 UPK1B DSG1 KRT24

Column: v1.xml-Table_1-Retina
Genes (20): PPEF2 OVCH2 GNAT2 MCF2L2 HCN1 SLC24A1 ZNF385B MAK SAMD7 RPGRIP1 RS1 PDE6C CNGB1 OPN1LW MPP4 ANO2 ATP1A3 CDHR1 USH2A MYO3B

Column: v1.xml-Table_1-RPE_Choroid
Genes (20): SGMS1 MEDAG SLC22A8 PITPNA GPAM EGFL6 MMP8 NETO2 CPA3 PI3 BCO1 SLC26A7 MYH7B CXCL9 CCL26 ALKAL2 S100A12 BEST1 CLTRN PRR14

Column: v1.xml-Table_1-Sclera
Genes (18): SLC13A5 ITGAL MSC CCL22 TCAP AURKC TSPYL6 XPNPEP2 ODAD2 DNAJC22 COMP NLRC5 SLC43A3 PTGIS SCGB3A2 DPT AUTS2 SCUBE1

Column: v1.xml-Table_1-ONH
Genes (20): ESM1 MYL1 NUF2 FPGT CTBP1 SKIL DUSP18 VARS1 ORAI2 NUCKS1 SSR1 LHCGR ROCK2 DEPDC1 PIGK IFT54 MYH13 PDZK1IP1 CCDC30 ERLEC1

Column: v1.xml-Table_1-ON
Genes (20): ANO3 APOC2 LGR5 LANCL3 GALNT9 CATIP ZNF501 INSL3 GABRG1 TAS2R39 MT3 MVB12B PTPN4 ZNF189 TMSB4X ITIH2 EPHB6 TTYH2 OR51D1 PRM1

Column: v1.xml-Table_2-Lens
Genes (19): CRYBA1 RPL30 CRYBA2 BFSP1 CRYAA CARHSP1 MMD CRYBA4 RPS24 BFSP2 UBA52 TMSB10 CRYGS LCTL FDXACB1 UBC CRYBB1 RPS20 YBX3

Column: v1.xml-Table_2-Iris
Genes (18): PCP4 THYN1 ATP5ME SKP1 NDUFA1 APOD S100A13 SBDS MT-ND6 RPS20 RPS24 SEC61G COX6C CALM2 FDXACB1 MT-ND4 GJA1 MT-ND5

Column: v1.xml-Table_2-CB
Genes (18): APOD S100A13 MT-ND5 UBB RPS24 SEC61G TMEM14B UBA52 YWHAE MYL6 PCP4 CD63 COX6C MT-ND4 THYN1 RPS20 MT-ND6 NDUFA1

Column: v1.xml-Table_2-TM
Genes (19): RPS20 PCP4 UBC RGS2 MT-ND5 CHMP2A TPM1 RPS6 MYL9 RPS24 UBA52 ACTA2 MYL6 APOD MT-ND4 NDUFA1 HSP90AB1 MYH11 CD63

Column: v1.xml-Table_2-Cornea
Genes (19): KRT3 UBA52 KRT5 KRT14 SCEL MT-ND4 CLU RPS24 NQO1 DSC3 MT-ND5 KRT12 KERA MAL2 KRT24 PERP DSG1 APOD ALDH3A1

Column: v1.xml-Table_2-Retina
Genes (19): YWHAE MT-ND5 PDE6H MT-ND6 HCN1 SAG MYL6 MT-ND4 PCP4 RCVRN RPS24 NDUFA1 HSP90AA1 PPEF2 MT-CO3 CPLX4 HSP90AB1 RHO SNAP91

Column: v1.xml-Table_2-RPE_Choroid
Genes (18): MT-ND4 UBA52 CD63 CALM2 FDXACB1 RPS24 MT-CO3 TTR MT-ND6 UBB COX6C NDUFA1 MGP SBDS MT-ND5 NAMPT MYL6 PCP4

Column: v1.xml-Table_2-Sclera
Genes (19): PLA2G2A RPS20 CHMP2A NUPR1 HSP90AB1 MYL6 SLPI MT-ND5 UBA52 S100A13 MT-ND4 CD63 RPS24 ANGPTL7 PTN RPS6 APOD UBC TMSB10

Column: v1.xml-Table_2-ONH
Genes (19): HSP90AB1 CLU UBA52 MT-ND6 FDXACB1 CLDND1 S100A13 S100B PLP1 TMSB10 SBDS MT-ND4 CD63 EIF4A2 RPS24 UBB SPARCL1 MT-ND5 HNRNPA2B1

Column: v1.xml-Table_2-ON
Genes (18): MT-ND6 RPS24 UBB HSP90AB1 MT-ND5 SBDS UBA52 MT-ND4 S100B HEPN1 MYL6 PLP1 UBC AQP4 FDXACB1 CLU CD63 MT-CO3

Column: v1.xml-Table_3-Gene
Genes (10): QPCT SLC14A1 KRT12 RPE65 CRYBA1 RHO PLP1 CHI3L1 OPTC MYOC
